Source: Rummagene, which extracts columns of genes from supplementary tables. Genes are given as human symbols even where the study used another organism, and not in the table's order.

Genes (7): F9, F2, F5, F8, F3, F7, ATP5PF
Column: 41586_2022_4769_MOESM4_ESM.xlsx-STable_1-Supplemental_Table_1_Numbers_of_parents_used_and_animals_produced_for_the_different_generations_of_the_mosaic_pig_population
Caption: We generated a large (>7,500) mosaic population by intercrossing the offspring of 6**1**  Supplementary Tables 1–7

Paper: PMC9157047
